Paper: PMC13789558
Gene lists read by software from the paper's tables and supplementary files (Rummagene). Names were converted to human gene symbols, whatever the organism studied; row order is not kept.

Column: ADVS-9999-e78753-s001.docx-2-Gene
Genes (24): ATF3, DLAT, RELB, TFE3, ZDHHC1, ZDHHC11, ZDHHC12, ZDHHC13, ZDHHC14, ZDHHC15, ZDHHC16, ZDHHC17, ZDHHC18, ZDHHC19, ZDHHC2, ZDHHC20, ZDHHC21, ZDHHC22, ZDHHC23, ZDHHC24, ZDHHC6, ZDHHC7, ZDHHC8, ZDHHC9
